Paper: PMC8282632
Source: Rummagene, which extracts columns of genes from supplementary tables. Genes are given as human symbols even where the study used another organism, and not in the table's order.

Column: 41467_2021_24639_MOESM5_ESM.xlsx-Sheet1-Name
Caption: an unbiased probabilistic sequence comparison strategy––recursive functional classification (RFC)15. Sequence alignement was performed for **2**  Supplementary Data 2
Genes (51): ACAP1, AKT1, APPL1, APPL2, ARHGAP15, ARHGEF16, ARHGEF3, ARHGEF5, BMX, BTK, CNKSR1, DEF6, DOK1, DOK2, DOK3, DOK4, EXOC8, FERMT2, FERMT3, GAB1, GAB2, GRB14, GRB7, GRK2, ITK, KIF1B, MCF2L, NGEF, OSBPL10, OSBPL5, OSBPL8, PHETA2, PLCD4, PLCG2, PLEKHA1, PLEKHB2, PLEKHF1, PLEKHF2, PLEKHJ1, PLEKHO2, PRKD3, PSD2, PSD4, RASA1, SBF2, SKAP1, SKAP2, SOS2, STAP1, SWAP70, VAV1

Column: 41467_2021_24639_MOESM7_ESM.xlsx-Sheet2-PROTEIN_ID
Caption: expression led to this random selection of 31 proteins (Fig. 7b,c and Supplementary Data **4**)  Supplementary Data 4
Genes (24): ARHGAP27, ARHGEF19, CYTH3, DNM1, DNM3, DOK5, DOK6, FERMT1, FGD1, FGD2, FGD3, GAB3, GAB4, GRB10, MCF2L2, MPRIP, OSBPL11, PLCH2, PLEKHA4, PLEKHG3, PRKD1, PSD3, RASA4, SH2B1

Column: 41467_2021_24639_MOESM4_ESM.xlsx-Sheet1-PROTEIN_ID
Caption: 5 nM EGFP-fusion protein flowed into the slide chamber followed by TIRF imaging (Fig. **1**)  Supplementary Data 1
Genes (67): ACAP1, ADAP1, AFAP1, AFAP1L1, APPL1, APPL2, ARHGAP12, ARHGAP15, ARHGAP25, ARHGAP26, ARHGEF16, ARHGEF3, ARHGEF39, ARHGEF5, ARHGEF7, ARHGEF9, BMX, BTK, CERT1, CNKSR1, DEF6, DOK1, DOK2, DOK3, DOK4, EXOC8, FERMT2, FERMT3, FGD5, GAB1, GAB2, GRB14, GRB7, GRK2, ITK, KIF1B, MCF2L, NET1, NGEF, OSBPL10, OSBPL5, OSBPL8, PHETA2, PLCD4, PLCG2, PLEK, PLEKHA1, PLEKHB2, PLEKHF1, PLEKHF2, PLEKHJ1, PLEKHN1, PLEKHO1, PLEKHO2, PRKD3, PSD2, PSD4, RASA1, RASGRF1, SBF2, SKAP1, SKAP2, SOS2, SPATA13, STAP1, SWAP70, VAV1

Column: 41467_2021_Article_24639.nxml--Protein_name
Caption: lipid-SiMPull assay to detect lipid–protein interactions. Adapted with permission from Arauz et al.17 Copyright **2**  PH domain-containing proteins found to not bind any PIP in the initial lipid-SiMPull assaysAFAP1APPL1APPL2ARHGAP25BMXDOK1DOK3DOK4FERMT2FGD5GRB7GRB14GRK2KIF1BOSBPL8PHETA2PLCG2PLEKPLEKHF2PLEKHN1PLEKHO2PRKD3PSD4RASA1RASGRF1SOS2STAP1
Genes (27): AFAP1, APPL1, APPL2, ARHGAP25, BMX, DOK1, DOK3, DOK4, FERMT2, FGD5, GRB14, GRB7, GRK2, KIF1B, OSBPL8, PHETA2, PLCG2, PLEK, PLEKHF2, PLEKHN1, PLEKHO2, PRKD3, PSD4, RASA1, RASGRF1, SOS2, STAP1

Column: 41467_2021_24639_MOESM6_ESM.xlsx-Sheet1-Name
Caption: proteins, including the 67 PH domains described above. The alignment was achieved with the PROMALS**3**  Supplementary Data 3
Genes (122): ACAP2, ACAP3, AKAP13, AKT2, AKT3, ANLN, ARHGAP21, ARHGAP22, ARHGAP23, ARHGAP24, ARHGAP27, ARHGAP9, ARHGEF18, ARHGEF19, ARHGEF2, ARHGEF26, ARHGEF28, ARHGEF4, ARHGEF6, ASAP1, ASAP2, ASAP3, CADPS, CADPS2, CDC42BPA, CDC42BPB, CDC42BPG, CERT1, CIT, CNKSR2, CYTH1, CYTH2, CYTH3, CYTH4, DAPP1, DGKD, DGKH, DGKK, DNM1, DNM2, DNM3, DOCK10, DOCK11, DOCK9, DOK5, DOK6, FERMT1, GAB3, GAB4, GRB10, GRK3, IRS1, ITSN1, ITSN2, KIF1A, MCF2, MCF2L2, NET1, OPHN1, OSBP, OSBP2, OSBPL11, OSBPL3, OSBPL6, OSBPL7, OSBPL9, PHLDA2, PHLDA3, PHLDB1, PHLDB2, PHLPP1, PHLPP2, PLCD1, PLCG1, PLCH1, PLCH2, PLCL1, PLCL2, PLD1, PLD2, PLEKHA3, PLEKHA4, PLEKHA5, PLEKHA6, PLEKHA8, PLEKHB1, PLEKHG1, PLEKHG3, PLEKHG4, PLEKHG5, PLEKHG6, PLEKHH3, PLEKHM2, PLEKHO1, PREX1, PREX2, PRKD1, PRKD2, PSD, PSD3, RAPH1, RASA2, RASA3, RASAL1, RTKN, RTKN2, SBF1, SH2B1, SH2B2, SH2B3, SH3BP2, SOS1, SPATA13, SPTBN1, SPTBN2, SPTBN4, SPTBN5, TBC1D2, TEC, TRIOBP, VAV2, VAV3
